Paper: PMC5551000
Source: Rummagene, which extracts columns of genes from supplementary tables. Genes are given as human symbols even where the study used another organism, and not in the table's order.

Column: 40168_2017_307_MOESM6_ESM.xlsx-Sheet1-Unnamed_3
Caption: virulence proteins,” and 934 human proteins (Additional file 5: Table S4 and Additional file **6**)  List of the FusoSecretome inferred human interactors and their annotations. (XLSX 77 kb)
Genes (904): A2M, A2ML1, ABL1, ABL2, ACACA, ACACB, ACAN, ACP5, ACP7, ACR, ACTA1, ACTA2, ACTB, ACTBL2, ACTC1, ACTG1, ACTG2, ACTL10, ACTL6A, ACTL6B, ACTL7A, ACTL7B, ACTL8, ACTL9, ACTR10, ACTR1A, ACTR1B, ACTR2, ACTR3, ACTR3B, ACTR3C, ACTR5, ACTR6, ACTR8, ACTRT1, ACTRT2, ACTRT3, ADPRM, AFDN, AGRN, AMIGO1, ANGEL1, ANGEL2, AP1M1, AP1M2, AP2A1, AP2A2, AP2M1, AP2S1, APBA1, APBB1, APEX1, APEX2, APOH, APTX, ARHGEF7, ATM, ATR, AXL, AZU1, BAG1, BAG2, BAG3, BAG4, BAG5, BAIAP2, BCAN, BIN1, BIRC2, BIRC3, BIRC5, BIRC7, BMX, BRCA1, BTN1A1, BTN2A1, BTN2A2, BTN3A1, BTN3A2, BTN3A3, BTNL2, BTNL3, BTNL8, BTNL9, C1R, C1RL, C1S, C2, C3, C4A, C4B, C4BPA, C4BPB, C5, C6, C7, CADM1, CADM2, CADM3, CADM4, CASK, CASP3, CCNA1, CCNA2, CCNB1, CCND1, CCNE1, CD101, CD109, CD2, CD226, CD274, CD276, CD300A, CD300C, CD300E, CD300LB, CD300LD, CD300LF, CD300LG, CD33, CD4, CD46, CD48, CD55, CD7, CD79A, CD79B, CD80, CD83, CD86, CD8A, CD8B, CDC23, CDC26, CDC27, CDK1, CDK2, CEACAM1, CEACAM16, CEACAM18, CEACAM19, CEACAM21, CEACAM3, CEACAM4, CEACAM5, CEACAM6, CEACAM7, CEACAM8, CELA1, CELA2A, CELA2B, CELA3A, CELA3B, CELSR2, CFB, CFD, CFH, CFHR1, CFHR2, CFHR3, CFHR4, CFHR5, CFI, CHEK2, CHN1, CLMP, CLTC, CLTCL1, CMA1, CNOT6, CNOT6L, COPA, COPB1, CORIN, CPAMD8, CPPED1, CR1, CR1L, CR2, CRB1, CRB2, CRTAM, CSK, CSMD1, CSMD2, CSMD3, CSNK1G1, CSNK2A1, CSNK2A2, CTLA4, CTRB1, CTRB2, CTRC, CTRL, CTSG, CTTN, CUBN, CWC27, CXADR, DAB1, DAB2, DBR1, DBT, DLAT, DLK1, DLK2, DLL1, DLL3, DLL4, DLST, DNAJA1, DNAJA2, DNAJA3, DNAJA4, DNAJB1, DNAJB11, DNAJB12, DNAJB13, DNAJB14, DNAJB2, DNAJB4, DNAJB5, DNAJB6, DNAJB7, DNAJB8, DNAJB9, DNAJC1, DNAJC10, DNAJC11, DNAJC12, DNAJC13, DNAJC14, DNAJC15, DNAJC16, DNAJC17, DNAJC18, DNAJC19, DNAJC2, DNAJC21, DNAJC22, DNAJC24, DNAJC25, DNAJC27, DNAJC28, DNAJC3, DNAJC30, DNAJC4, DNAJC5, DNAJC5B, DNAJC5G, DNAJC6, DNAJC7, DNAJC8, DNAJC9, DNASE1, DNASE1L1, DNASE1L2, DNASE1L3, DNER, EDEM3, EDIL3, EEF2, EFTUD2, EIF5A, EIF5A2, EIF5AL1, ELANE, ENAH, ERBIN, ERMAP, ESAM, ETFBKMT, EYS, F10, F11, F11R, F12, F13B, F2, F7, F9, FAM187A, FBLN7, FBXW7, FCAMR, FERMT2, FKBPL, FOLH1, FURIN, FYN, GABBR1, GAK, GDE1, GDPD1, GDPD2, GDPD3, GDPD4, GDPD5, GFM1, GFM2, GGA1, GGT1, GGT5, GGT6, GGT7, GGTLC1, GGTLC2, GPA33, GPCPD1, GPX1, GPX2, GPX3, GPX4, GPX5, GPX6, GPX7, GPX8, GRAP, GRAP2, GRAPL, GRB2, GRB7, GRPEL1, GRPEL2, GSK3A, GSK3B, GUF1, GULP1, GZMA, GZMB, GZMH, GZMK, GZMM, HABP2, HACL1, HACL2, HAPLN1, HAPLN2, HAPLN3, HAPLN4, HAVCR1, HAVCR2, HCK, HEPACAM, HEPACAM2, HGF, HGFAC, HHLA2, HLCS, HP, HPN, HPR, HPX, HSCB, HSH2D, HSPA13, HSPA14, HSPA1A, HSPA1B, HSPA1L, HSPA2, HSPA4, HSPA4L, HSPA5, HSPA6, HSPA8, HSPA9, HSPG2, HSPH1, HYOU1, ICOSLG, IFIT1, IGFBPL1, IGLON5, IGSF11, IGSF21, IGSF3, IGSF6, IGSF8, IGSF9B, IL2RA, INPP5A, INPP5B, INPP5D, INPP5E, INPP5J, INPP5K, INPPL1, ITGB1BP1, ITK, JAG1, JAG2, JAK2, JAM2, JAM3, JAML, KAZALD1, KDR, KLK1, KLK10, KLK11, KLK12, KLK13, KLK14, KLK15, KLK2, KLK3, KLK4, KLK5, KLK6, KLK7, KLK8, KLK9, KLKB1, KPNA1, KPNA2, LAP3, LCK, LECT2, LIPT1, LIPT2, LOC102724197, LPA, LY6G6F, LYN, MAK16, MALRD1, MAPK1, MAPK14, MAPK3, MAPK8, MAPK9, MASP1, MASP2, MBTPS1, MCAM, MCCC1, MCCC2, MDC1, MEP1A, METTL18, MFGE8, MKI67, MMP1, MMP10, MMP11, MMP12, MMP13, MMP14, MMP15, MMP16, MMP17, MMP19, MMP2, MMP20, MMP21, MMP23B, MMP24, MMP25, MMP26, MMP27, MMP28, MMP3, MMP7, MMP8, MMP9, MMRN1, MOG, MOXD1, MPP1, MPPED1, MPPED2, MPZ, MPZL1, MPZL2, MPZL3, MRE11, MRPL10, MRPL11, MRPL12, MRPL13, MRPL14, MRPL15, MRPL16, MRPL17, MRPL18, MRPL19, MRPL2, MRPL20, MRPL21, MRPL22, MRPL23, MRPL27, MRPL3, MRPL30, MRPL33, MRPL34, MRPL35, MRPL4, MRPL48, MRPS10, MRPS14, MRPS21, MRPS6, MRPS7, MRRF, MRTO4, MSRA, MSRB1, MSRB2, MSRB3, MST1, MXRA8, NAALAD2, NAALADL1, NAIP, NASP, NCAN, NCF1, NCF4, NCK1, NCK2, NCR2, NCR3, NECTIN1, NECTIN2, NECTIN3, NECTIN4, NKTR, NOCT, NOTCH1, NOTCH2, NOTCH3, NOTCH4, NPEPL1, NPHS1, NRDC, NT5E, NUMB, OCRL, OVCH1, OVCH2, PAM, PAM16, PAMR1, PAPPA, PATJ, PC, PCCA, PCCB, PCSK1, PCSK2, PCSK4, PCSK5, PCSK6, PCSK7, PCSK9, PDCD1, PDE12, PDHX, PDLIM4, PGLYRP1, PGLYRP2, PGLYRP3, PGLYRP4, PICK1, PIGR, PIK3R1, PIK3R2, PILRA, PILRB, PIN1, PLAT, PLAU, PLCG1, PLG, PLK2, PLK3, PNKP, PNPO, POLRMT, POTEE, POTEF, POTEI, POTEJ, PPEF1, PPEF2, PPIA, PPIAL4A, PPIAL4D, PPIAL4G, PPIB, PPIC, PPID, PPIE, PPIF, PPIG, PPIH, PPIL1, PPIL2, PPIL3, PPIL4, PPIL6, PPP1CA, PPP1CB, PPP1CC, PPP2CA, PPP2CB, PPP3CA, PPP3CB, PPP3CC, PPP4C, PPP5C, PPP6C, PPWD1, PRADC1, PRDX1, PRDX2, PRDX3, PRDX4, PRDX5, PRDX6, PRG4, PRKCA, PRKCG, PRKDC, PRMT1, PRMT3, PRMT8, PRMT9, PROC, PROZ, PRPF18, PRPF4, PRSS1, PRSS12, PRSS2, PRSS21, PRSS22, PRSS23, PRSS27, PRSS3, PRSS33, PRSS35, PRSS36, PRSS37, PRSS38, PRSS48, PRSS50, PRSS53, PRSS54, PRSS55, PRSS57, PRSS58, PRSS8, PRTN3, PSG1, PSG11, PSG2, PSG3, PSG4, PSG5, PSG6, PSG8, PSG9, PTGFRN, PTPN11, PTPN13, PVR, PZP, RANBP2, RASA1, RB1, RBL1, RBL2, RGPD1, RGPD2, RGPD3, RGPD4, RGPD5, RGPD6, RGPD8, RIDA, RNF128, RNF13, RNF130, RNF133, RNF148, RNF149, RNF150, RNF167, RNF8, RPAP3, RPL10, RPL10L, RPL12, RPL13A, RPL14, RPL17, RPL18, RPL18A, RPL23, RPL23A, RPL24, RPL27, RPL27A, RPL28, RPL3, RPL35, RPL37, RPL37A, RPL39, RPL39L, RPL3L, RPL4, RPL5, RPL7, RPL7L1, RPL8, RPLP0, RPS18, RPS20, RPS26, RPS28, RPS29, RPS3A, RPS4X, RPS4Y1, RPS4Y2, RPS5, RPS6KA4, RSL24D1, SCN2B, SCN3B, SCN4B, SDCBP, SDHA, SEC61A1, SEC61A2, SEC61G, SEC63, SELE, SELL, SELP, SEZ6, SEZ6L, SEZ6L2, SGTA, SGTB, SH2D1A, SH2D1B, SH2D2A, SH3KBP1, SHANK3, SIGLEC1, SIGLEC10, SIGLEC11, SIGLEC12, SIGLEC14, SIGLEC15, SIGLEC16, SIGLEC5, SIGLEC6, SIGLEC7, SIGLEC8, SIGLEC9, SIRPA, SIRPB1, SIRPB2, SIRPD, SIRPG, SKIC3, SLAMF6, SLAMF7, SLC25A10, SLIT1, SLIT2, SLIT3, SMPD1, SMPD2, SMPD3, SMPDL3A, SMPDL3B, SNED1, SNX9, SPARC, SPARCL1, SPINK1, SPINK13, SPINK14, SPINK2, SPINK4, SPINK5, SPINK6, SPINK7, SPINK8, SPINK9, SPPL2A, SPPL2B, SPPL2C, SRC, SRGAP1, SRGAP2, SRMS, SRP54, SRPRA, SRPX, SRPX2, SRXN1, SSBP1, ST14, STAT3, STAT5A, STAT5B, STIP1, STT3A, STT3B, SUMO1, SUPT4H1, SUSD1, SUSD2, SUSD4, SUSD6, SVEP1, SYK, SYNJ1, SYNJ2, TAPBPL, TDP2, TEC, TFR2, TFRC, TIGIT, TIMD4, TLE1, TLE3, TLE4, TLN1, TMPPE, TMPRSS11A, TMPRSS11B, TMPRSS11D, TMPRSS11E, TMPRSS11F, TMPRSS12, TMPRSS13, TMPRSS15, TMPRSS2, TMPRSS3, TMPRSS4, TMPRSS5, TMPRSS6, TMPRSS7, TMPRSS9, TMTC2, TNS1, TPP1, TPP2, TPSAB1, TPSB2, TPSD1, TPSG1, TRA, TRAF1, TRAF2, TRAF3, TRAF5, TRAF6, TRB, TREM1, TREM2, TREML2, TREML4, TTC28, TTC9, TXK, UBE2I, USP7, VASP, VCAN, VPREB1, VPREB3, VSIG1, VSIG10, VSIG2, VSIG4, VSIG8, VSIR, VSTM2A, VSTM2B, VSTM2L, VSTM4, VTCN1, VTN, VWA2, XIAP, XRCC1, XRCC4, YWHAB, YWHAE, YWHAZ, ZAN, ZNRF4
